Paper: PMC7289180
Source: Rummagene, which extracts columns of genes from supplementary tables. Genes are given as human symbols even where the study used another organism, and not in the table's order.

Column: fnins-14-00489.nxml--PolyQ_SCA_disease
Caption: genes. A brief description of each polyQ SCA is presented in our table below (**Table 1**)  A list of polyQ SCAs with a brief description of each diseaseSCA1SCA2SCA3SCA6SCA7SCA17
Genes (5): ATXN1, ATXN3, ATXN7, CACNA1A, TBP
